Source: Rummagene, which extracts columns of genes from supplementary tables. Genes are given as human symbols even where the study used another organism, and not in the table's order.

Genes (14): ACE2 BCAM CDH6 CLDN3 EPHA4 GPC1 L1CAM MSLN MUC1 MUC16 SDC2 SORT1 TACSTD2 THY1
Column: mmc1.docx-0-Registered_clinical_trials_for_targeted_therapies_in_EOC_as_of_01_26_2024

Paper: PMC12359246
